Paper: PMC10039023
Gene lists read by software from the paper's tables and supplementary files (Rummagene). Names were converted to human gene symbols, whatever the organism studied; row order is not kept.

Column: 41467_2023_37420_MOESM4_ESM.xlsx-Ext_Fig_2c-Extended_Data_Figure_2c
Genes (10): BCL6, IL2RA, PDCD1, CD40LG, IL6R, PRDM1, CXCR5, TOX, TOX2, IKZF3
